Paper: PMC4456663
Gene lists read by software from the paper's tables and supplementary files (Rummagene). Names were converted to human gene symbols, whatever the organism studied; row order is not kept.

Column: srep10854-s1.pdf-0-Target
Caption: Supplementary Information
Genes (18): POLR1A, NOP14, NOL7, NOL6, UTP3, POLR1B, WDR3, UBTF, MYBBP1A, MTREX, UTP6, BMS1, FCF1, EMG1, WDR46, UTP11, PES1, RPL11

Column: srep10854-s1.pdf-1-Unnamed_0
Caption: Supplementary Information
Genes (7): WDR3, POLR1A, RRN3, UBTF, UTP6, POLR1B, PES1
